Paper: PMC7252866
Gene lists read by software from the paper's tables and supplementary files (Rummagene). Names were converted to human gene symbols, whatever the organism studied; row order is not kept.

Column: icrm-10-3874.nxml--Gene
Caption: (**Table 1**)  Properties of Voltage-gated Ca2+ Channels64–68CACNA1SCACNA1CCACNA1DCACNA1FCACNA1ACACNA1BCACNA1ECACNA1GCACNA1HCACNA1I
Genes (10): CACNA1I CACNA1S CACNA1A CACNA1C CACNA1F CACNA1H CACNA1E CACNA1G CACNA1D CACNA1B
